Paper: PMC8518362
Source: Rummagene, which extracts columns of genes from supplementary tables. Genes are given as human symbols even where the study used another organism, and not in the table's order.

Column: AJT-21-3133-s003.xlsx-S7_eQTL_chck-up-Table_eQTL_of_protein_coding_genes_from_GTEX_release_v7_dbGaP_phs_000424_v7
Caption: mortality were collected from patient records. All postoperative transplant care, including immunosuppression regimes (Table **S1**)  Table S1‐S10  Click here for additional data file
Genes (23): AK4 BAALC CARD10 CCDC80 CYP46A1 DPYSL4 ETFA GPATCH1 HHIPL1 ISL2 JAKMIP3 LRP3 MFNG NRG4 NUDT19 NUF2 PDCD5 RCN2 RGS5 RHPN2 SCAPER TSPAN3 WDR88

Column: AJT-21-3133-s003.xlsx-S8_DEPICT_gene_prioritization-Unnamed_4
Caption: mortality were collected from patient records. All postoperative transplant care, including immunosuppression regimes (Table **S1**)  Table S1‐S10  Click here for additional data file
Genes (45): AK4 ARID1B ATP6V1C1 BMPR1B CARD10 CCDC80 CEMIP2 CNTLN CYP46A1 DDO ENTREP2 EPB41L4B ETFA FBXO16 FZD3 GPATCH1 HHIPL1 HS6ST1 ISL2 JAKMIP3 LARGE1 LMX1B LRFN5 NOL4 NRBF2 NUDT12 NUF2 OR10A5 PALLD PITRM1 PSTPIP1 RAB31 RCN2 RGS5 RHPN2 SCAPER SCOC SSU72L6 STXBP6 TMEM266 TSLIG3A TSPAN11 TSPAN33 UFL1 WDR88

Column: AJT-21-3133-s003.xlsx-S8_DEPICT_gene_prioritization-Unnamed_5
Caption: mortality were collected from patient records. All postoperative transplant care, including immunosuppression regimes (Table **S1**)  Table S1‐S10  Click here for additional data file
Genes (44): AK4 ARID1B ATP6V1C1 BMPR1B CARD10 CCDC80 CEMIP2 CNTLN CYP46A1 DDO ENTREP2 EPB41L4B ETFA FBXO16 FZD3 GPATCH1 HHIPL1 HS6ST1 ISL2 JAKMIP3 LARGE1 LMX1B LRFN5 NOL4 NRBF2 NUDT12 NUF2 OR10A5 PALLD PITRM1 PSTPIP1 RAB31 RCN2 RGS5 RHPN2 SCAPER SCOC STXBP6 TMEM266 TSLIG3A TSPAN11 TSPAN33 UFL1 WDR88

Column: AJT-21-3133-s003.xlsx-S10_meta_subgroup-Unnamed_3
Caption: mortality were collected from patient records. All postoperative transplant care, including immunosuppression regimes (Table **S1**)  Table S1‐S10  Click here for additional data file
Genes (31): AK4 BMPR1B CD209 CNTLN CSGALNACT1 DOCK10 DOCK2 DSCAM ENTREP2 EPB41L4B ETFA FAM135B FHIT GABRR1 GPATCH1 GPR20 HIVEP2 IL2RB IMPG2 LARGE1 METTL24 NR5A2 PALLD PEBP4 PRELID2 RAB31 RGS5 SCAPER TSPAN33 UPP2 VWC2L
